Paper: PMC11331525
Source: Rummagene, which extracts columns of genes from supplementary tables. Genes are given as human symbols even where the study used another organism, and not in the table's order.

Column: jp4c03693_si_001.pdf-0-S2
Genes (8): FAU HTR1E RPS15 RPS17 RPS19 RPS23 RPS24 RPS29
